Paper: PMC12870779
Gene lists read by software from the paper's tables and supplementary files (Rummagene). Names were converted to human gene symbols, whatever the organism studied; row order is not kept.

Column: main.nxml-Table_4-Position
Genes (17): CHCHD6, CYP51A1, EHBP1, EPHA4, GREM2, KCTD5, MAP2K6, MAP3K3, MCC, MRC2, PA2G4, PDLIM1, PLPPR5, PTPN13, RRS1, SRGAP2, WNT9A
